Paper: PMC9838083
Source: Rummagene, which extracts columns of genes from supplementary tables. Genes are given as human symbols even where the study used another organism, and not in the table's order.

Column: main.nxml--Homologous_Human_Gene
Caption: of WT versus isdA::tn and WT versus isdA::tn pisdA (Data S1, Figures 3B and **Table 1**)  Host genes that were differentially expressed when exposed to S. aureus expressing IsdA (i.e., present in the comparison of both WT versus isdA::tn and isdA::tn versus isdA::tn pisdA)Log2 Fold changeARHGAP4ZSCAN5BJAK1GPHNAPOL4HECTD2AOPEPPSME3PIWIL1
Genes (9): AOPEP, APOL4, ZSCAN5B, GPHN, HECTD2, PSME3, JAK1, ARHGAP4, PIWIL1
